Gene lists read by software from the paper's tables and supplementary files (Rummagene). Names were converted to human gene symbols, whatever the organism studied; row order is not kept.

Genes (1034): APC, PRSS50, RNF4, HSP90AA1, MCM8, UBC, DNAJB12, TRIM25, RNF31, CHST2, ARSK, PSEN1, CSE1L, ACTB, MYC, HNRNPH3, EMC1, STT3A, MCFD2, MAPK3, RECQL4, SYVN1, KRAS, SEC63, SYNE3, COL8A2, MIA3, SERPINF1, ARMC12, HDAC6, MST1, POU2F1, PARK7, ABCF3, RC3H1, CKAP5, HNRNPA3, INS, KLHDC4, GHITM, MTNR1A, MEPCE, SYCN, SIGLEC12, LCK, MAPRE1, BTF3, WTAP, LRP1, VSIG8, FUT7, NME1-NME2, POLK, TUBG1, CIT, ANGPTL2, HNRNPUL1, GCNT1, NCEH1, PRTN3, SEC62, CD8A, AAR2, VIT, TGFB1, HLA-DRB3, RPS6KA3, EPPIN, NOTCH2, FIBIN, CSK, ILDR2, PHIP, DNAJA4, ZSWIM7, SQSTM1, FAF2, DNAJC8, RPL3, EPHB2, CKAP2, NEK2, DYRK2, A2M, HNRNPA2B1, MBTPS1, EMC7, FANCD2, SLC6A6, NPM1, NUCB1, SPOP, AR, LILRA5, SERPINB5, RETN, MAPT, SPTAN1, ANTXR1, PODN, METTL22, H6PD, BMX, SIRT3, FBP1, SYNE2, CDC5L, PPARG, EFTUD2, AGT, ATP5PO, CTNNA1, TXNDC5, HLA-DRB5, PDIA6, SEC61B, PRKN, COLEC11, DCAF4L2, TCF15, SPCS3, PRKCZ, PTPRN, PA2G4, MAST1, PATE1, PIK3C3, GSK3A, HEY1, PRKCSH, DDX3X, CLEC18A, TCTN2, COL20A1, LDLR, TUBGCP4, SREBF2, PHB2, GALNS, MYH9, ASIP, ECEL1, MACROD2, INHBE, IDS, RSPO3, NAPSA, HYOU1, CHST12, ATP5F1A, BASP1, CA6, RAB11A, NR2C2, BMPR1A, GLIPR1, SURF4, MAMDC4, KRT14, HNRNPH1, ANO3, ATP5PD, C1QTNF3, LTA, PAK2, UBXN1, PCDHA8, DDOST, PRDM16, ERN1, HSP90AB1, DNAJB1, HEXIM1, ERO1A, IST1, UBE2S, LY86, PTCH1, EIF4A1, AHCYL1, FMNL1, LDHAL6B, SPCS2, ZFYVE21, GRIN3B, TIGD5, PDPK1, HPSE2, GDF15, SNW1, ID2, APOE, EPS15L1, CLNS1A, CANX, UBQLN2, ANPEP, VCP, ESR1, CGNL1, MRC1, GDF11, BCAP31, SPACA3, CALR3, RPS6KA1, CYB5A, PIGK, PPP4R4, RNF146, RBBP8, APP, GANAB, TARDBP, TMEM67, HSPA8, SUMO2, ST6GALNAC6, TOR2A, PODXL, UGGT1, EWSR1, GPX7, PPP1CC, HSPA9, DPEP3, TP53, ACTG1, TMEM132A, CLEC14A, CCDC8, EMID1, AMFR, PTK6, PDIA3, RIOK1, NRROS, ICAM4, GPATCH3, HSPA5, FBXO7, CBL, LRRC59, TUBA4B, H2AX, C1QTNF9, PSMA3, WAPL, GPC4, HNRNPA1, FUS, METTL21A, FAM187B, TOR1AIP1, CUL2, CRTC3, OGT, MOV10, ASGR1, ING3, RNF40, NME1, SLFN11, WFDC6, PAEP, ERAP2, XRCC6, WDR5, PRSS1, HNRNPR, INSL5, TLR9, GSK3B, SMURF1, SPAG4, ATP1B1, SEMA6C, DHFR2, TARBP1, STMN1, ARSI, WNT2, MSN, GAL, PLOD3, UBL4A, RPN1, BMP4, FBXO43, ALKBH3, RPL23, NUP62, TOR1B, DNAJC2, P3H3, FBXO25, AICDA, PLD6, REXO2, BCAN, CTCF, TGM2, OLFML2B, CAND1, KIRREL2, RPA1, COX4I1, SCGB1D4, MAP2K2, CPA2, EMC2, BRD4, CUL5, OLFM4, CELA3A, CRISP2, FUCA2, PAM16, P4HA3, HSPH1, CTSG, UFL1, NYX, EPS15, EGFL8, HDAC2, ZNF488, UBE3A, CKAP4, METTL3, BTLA, CST11, IKBIP, PLAC9, IL5RA, AGR2, NR3C1, TMEM263, SPACA4, KLK5, FBXO6, TINAG, NDST2, SNRPD1, INPPL1, SSBP1, RAB7A, KCTD15, MIPOL1, PCDHA7, CIC, IQGAP1, MELTF, CEP70, GJB1, JUP, AIRE, WNT10B, LRRC32, ATP5PF, TOR3A, EEF2KMT, CAD, FCN1, METTL21C, KPNB1, ITGA9, B4GALT7, ICAM1, RMDN3, OTOA, ACTR3, EDC4, NDRG1, HSP90B1, HS3ST2, CD1E, KLK1, PPT1, EEF1AKMT3, SPTBN1, B4GAT1, HNRNPH2, SLURP1, TTC13, FKBP9, ADIPOQ, B3GNT3, CLEC11A, AHSA1, ATP5F1B, BRD7, CASP12, RBM39, SERPINA10, KNSTRN, OCIAD1, LAMC1, LIG3, PNOC, RPLP1, TMPO, CHST8, DNASE1L2, PAN2, EPHA8, ST3GAL2, SPDL1, CUL4B, PRSS2, RPA2, PWP1, VIM, CLASP2, SART1, KIAA2013, ERLIN2, PALLD, P2RX2, KISS1, CFB, PLA2G12A, NFX1, LGR4, LCT, DNAJC3, UCHL5, ADAM21, NOS2, MGAT5, FZR1, HEMK2, WNT10A, LY6H, ZPBP2, BAG2, ERP29, PTPRN2, RUNX1, TP63, SCGB2A2, CHST6, KRT17, YWHAB, DNAJC7, ZNRF4, TCN2, HSPA4L, LAMB2, C8A, ADAMTS1, ZEB1, CPT1A, SYCP1, PSMD1, OTUD3, MAGED2, AHNAK, TPST1, YAP1, HSPA4, CHCHD3, BAG6, LGALS1, NUCB2, HADHB, ARRB1, RAP1GDS1, CNTRL, RPS3, PTPRO, TMTC3, RPS25, CAMKMT, TSHB, USP10, RAC3, TMOD3, TMPRSS2, ZBTB25, LAMA1, EDEM3, BRINP2, VCL, UPK3B, TOPBP1, LAMB1, ERO1B, ATXN1, TAFA2, VWF, OBSL1, CSNK2A2, DOCK9, UGT2B28, RPL8, UBQLN4, SIAH2, MMP28, RETNLB, RRAGD, SSR1, FASN, CD48, UBE2T, PDHB, TMEM106B, LCN12, LTBP2, COL18A1, U2AF2, VHL, UQCRB, BRICD5, GNRH1, GRAMD1A, C6orf15, SIGLEC10, BCAR1, DDX39B, FCHSD2, GGH, COPA, GORASP2, PCDHB3, MFAP5, APOA2, PRDM1, RPSA, SFTPC, CALU, FUT8, FBLN7, OSGEP, TAGLN2, TUBB4A, BRAF, TCERG1, TNFRSF18, PICALM, BRCA1, RBM14, NAXE, SCCPDH, IGLL5, RPN2, AURKA, MAGT1, DPP4, HYAL1, PPIE, LRP1B, ADAMTS18, DHH, TG, TFG, LRRK2, RAB14, UBE2M, ALDH3B2, GAST, PAWR, CEP72, TRAP1, HSPB1, AAK1, SEC61A1, DVL2, CDKN1A, ILF2, EGFL6, CEP250, DNHD1, SPX, NAXD, C1QC, DGCR8, CTNNB1, EGFL7, CRP, DNMT1, RPS16, SMOX, EGFR, RELA, NUP210, DEFB107A, AURKB, AMY2A, TNFSF14, PACSIN3, DUSP6, BMP1, XCL1, TEX101, GRB2, NTRK1, MATK, CRLF1, SPAG11A, WNT5A, KLK3, RIT1, EIF4G2, PRAP1, CDK2, PRKDC, GNB1L, HSPA1A, UBASH3B, INSL6, HSPA1L, SUPT6H, HNF1B, ADRB2, EIF2AK3, HDAC4, APOB, ITM2C, LARGE2, HAPLN3, LMAN1, PML, ARHGAP39, PIH1D1, HNRNPD, ITGAD, AKT1, TMPRSS5, MTNR1B, IGH, OTUB1, STOML2, FYN, SFN, DNAJB4, CUL3, KCND3, HCK, FNIP1, GSR, HNRNPUL2, HAX1, KRT8, CDC73, IGF1R, ARAF, SGSH, EP300, TMC6, UCHL1, YBX1, STUB1, NMB, POGLUT2, RUVBL2, CDC34, NUDCD2, TXN, LYPD1, PTPN11, SMARCA2, DNAJC17, POLR3H, DDIT3, MYH10, CRY1, CEP57, PRNP, DNAJC16, ACO2, LPP, SIRT1, DNAJC10, INSIG2, CSN1S1, HSPA6, SHMT2, SERPING1, SUB1, STAU1, NOP56, GAB2, SERPINC1, LARP7, WNT3A, RBX1, IL25, ISLR, AKAP1, LY6G6D, CDC37, CALR, AMBRA1, DNAJC9, EEF1A1, FCN3, FKBP10, RNF43, NTF3, MYDGF, PSMC5, PRDX4, ERBB3, DNAJC25-GNG10, LRTM3, DCPS, WNT4, SERPINH1, LAMP1, TOP3B, DNAJA2, CPA5, DNAJA1, SNRNP70, SDF2, SNAI1, DNAJB6, DHX9, PCDHA10, NFATC2, CAPZB, FAS, EFEMP1, PDIA4, SPCS1, CHSY3, ERBB2, IQCC, LGALS9, CMA1, NR4A1, SDF2L1, DNAJC1, TUBGCP3, COPS6, METTL18, CDKN2AIP, ERCC6, DEFB110, TRIM29, SNCA, GPC5, PLEKHA4, ETFBKMT, TMEM131, TUBA4A, GRIN2C, BSG, SIRPA, RPS6KB2, P4HA1, ERLEC1, MEX3C, INSL3, VIRMA, B3GALT4, MPPE1, TIGAR, EIF3D, HELLS, HLA-C, ELK1, ASTL, OS9, VAPA, SHC1, SIX1, ZNF598, CRK, ACP5, NCKAP1, CHD4, CACNG7, SPRTN, SDF4, RPL17, TNIP1, TADA2A, COLGALT1, CUL4A, MAP2K3, DPH1, MOGS, GZMH, TCTN1, DSP, WNT9B, GALC, ASGR2, LGALS3BP, SUSD4, RCN1, ESRRB, TAF15, BGLAP, PI15, STT3B, CNPY2, HNRNPU, SCGB1D1, ITGB1, NENF, SLC25A24, CDC20, SLC22A8, CUL7, LRPAP1, TRIB2, CFTR, IFI6, G0S2, HUWE1, SLC9A1, RIN3, LYZL2, METTL14, TNFRSF6B, ITLN2, NPTXR, P4HB, ARSA, P3H1, BRINP1, EDEM1, B3GAT2, DDRGK1, PRSS21, HNRNPDL, WNT7A, H3C6, TCTN3, SPART, COCH, H4C1, FAM20C, DTNA, HNRNPF, SERPINB11, DDX24, CUL1, REST, RPA3, CLU, UCN3, NCK1, PINK1, POGLUT3, GLB1L2, SRC, WDR76, PPIB, FN1, NSG2, AIMP2, CSH2, RANBP9, MANF, DNAJB9, CPS1, GLB1L3, NPTX1, MATN4, BAG1, SYPL2, WWP2, FGD5, TMEM25, GAA, AIF1, DCUN1D1, YAF2, CA11, R3HDML, TPSB2, COX5A, PAGE4, MYORG, CEP76, SPMIP8, CHD3, TUBGCP2, ACE2, DNAJB11, RALBP1, HNRNPL, PTMA, PDE3A, SH3BP4, CDHR4, HNRNPAB, BLK, ILF3, MAP4, TRIM44, ADSL, IFI16, NCOR2, MAPK7, STAG1, RNF123, SRRM2, PPP6C, CDK9, RC3H2, MAP1LC3A, PXN, ITFG1, GPRASP1, ASPH, TNFSF13, HNRNPA1L2, BPIFB6, BIRC3, BECN1, SEL1L, HHIPL1, ADAMTS4, TTC17, CYB5R3, PARD3, NGB, CHSY1, TFCP2, EPHA7, SKI, USP11, RAF1, LCN6, BTNL2, BAG3, IL12RB1, ZUP1, NCOA1, HDAC5, GHRL, CPEB4, TSHR, SIL1, CCNJL, IGFALS, NFATC1, PSME3, CNTNAP3, STK4, CHID1, XPO5, TEPSIN, TIMM13, SEMA3B, LYPD4, ZC3H18, VWCE, IQCB1, PSMA2, B4GALT4, TRIM37, UBL7, TNF, COPS5, CCDC183, NEDD8, PON2, TXNRD1, DNASE1L1, YY1, EIF4G1, GRB10, SH3KBP1, PLXNC1, MCM2, DUSP4, PIGZ, PTPRF, NXF1, GLT8D2, ATP1B3, WASF3, HSPD1, PCDHGC4, CYLD, FAF1, HMGB1, CSNK2A1, AGO4, SERPINA1, IL17B, INHA, ARRB2, CDH1, ABCC6, CTDSPL2, PHB1, NOMO1, ANKRD55, SOD1, PLCL1, PROZ, METTL23, TRAFD1, ZDBF2, HLA-B, CASP7, PTBP1, CELA2B, LOXL3, LOX, DNAJC19, EED, HAUS2, RCN2, ARIH2, GFAP, EGFLAM, PRPF8, PRELP, LEP, RAD50, PRDX3, ITLN1, IFT38, STIP1, HSPBP1, ST6GALNAC4, UGGT2, NDN, LSMEM2, LAMTOR5, MTCH2, PLOD2, PLOD1, NPB, NAAA, ATXN3
Column: 41467_2023_38797_MOESM7_ESM.xlsx-4d_BioGRID_RBP-BIOGRID_HSPA5
Caption: proteins were identified, many of which were unknown to complex with LIS1 (Supplementary Data **4a**)  Supplementary Data 4

Genes (1181): CTBP2, PPM1M, PIH1D1, BAG3, ACTL6B, NTRK1, LRRC14B, TAX1BP1, ALKBH3, ISYNA1, CYFIP1, RAD51, ENDOG, RPL8, ZSCAN32, PDIA3, MAP2K5, SLC12A9, RPN1, SRC, H1-4, FAM187B, CDC5L, ZNF598, RPS6KA3, VRK3, RAD21, SLC25A3, NPRL2, RBSN, IARS1, FDPS, ACOT9, WDCP, FUNDC1, ERCC8, TTC9C, UBE3A, KCTD15, SAXO5, COPE, PXN, CAD, NR3C1, TECPR2, ALDH3A2, CDKN1B, SGTA, CHD1L, TGM2, OTUB1, PNPLA7, GCH1, ATP2A2, PSMA2, LMNB1, IQCF2, MAPK14, KCNJ10, PRPF8, TAB1, TUBGCP3, VILL, JUN, ARFGAP2, ZC3H18, SRP54, CDKL3, CCT5, METTL3, HDAC6, TACC3, EWSR1, PHF8, KLHL26, TUBB2A, TARDBP, PAK1, DENND4C, AP3B1, RBM14, B4GALT2, GLIPR1, RPA3, FYN, FOXRED1, SOWAHB, PPEF1, CFAP77, PARD3, POLR3D, ALDH3B1, TUBGCP2, MDM2, RPL18A, GADL1, FGFR3, TGFB1, TRIM6, HSPA4L, RPS16, OPN1SW, CAPG, SKI, HYOU1, CSNK1D, AURKA, GPN1, MAPK8, LRRK1, CFAP52, YAP1, H3C1, PPP1CC, PPP2R1A, MBNL1, ELP4, CSNK2A2, HGS, MAP2K3, SAMHD1, FCRL3, ILK, RAD23A, BUB1B, SOHLH1, KPNA4, LGALS12, ANAPC5, BACC1, APBB2, CFTR, RUNX1, LRRFIP2, HSPA2, DNAJA1, RUVBL2, ERBB3, ZBTB7A, LRRC8E, HUS1B, HSPA8, VASH1, DENND2D, IFI16, DIP2A, PTH2R, ADSS2, GNA15, PPP6R3, PFAS, DNAJB11, USP43, MAU2, HEMGN, PRDX6, YWHAQ, TRIM33, MTCH2, SLC6A4, CNTNAP1, YWHAE, SOCS1, UBE2S, YES1, RC3H1, NUDCD2, KLHL33, HIRA, HPS6, CPSF1, CEMIP, GPR6, ACD, NUMB, NBR1, DPP9, BSND, HSPD1, CDK5RAP3, RPS8, STAG2, SPOP, EPRS1, MST1R, MEPCE, PPARG, STK4, LFNG, CRY2, STMN1, LGALS9, MAPK4, FBXO17, LOXL4, CPLX1, DLGAP4, CDK20, SPEN, ITFG1, CPS1, GNB1L, VAMP2, TEPSIN, EIF4A3, RNF31, TNFRSF1A, POLE4, CDK3, ATXN10, FLYWCH2, PINK1, NLRP12, TTC1, EED, TADA3, NR1I3, ATXN1, RBPJL, KCNA5, HDLBP, TYW2, BRAF, ACO2, COPS6, FBP1, NOXO1, PPP1R12B, BAG5, EEFSEC, VASP, RNASEH2C, HSPA6, CAMK2A, TRIP4, PACSIN1, ANKHD1, CSDE1, ATP10A, LAMTOR1, FGD5, EDEM1, KLHL36, NANOG, NOA1, PDPK1, HBB, PRODH, SOD1, EBNA1BP2, MAGED2, PRKCI, CYCS, MVP, ESR2, PDS5B, WDR82, SNX1, PPP6C, TSPYL6, CITED1, HEY2, COP1, KLC1, QRICH1, EGFR, DNAJB8, ACTR2, CEP250, NAT16, RHOA, MAGOH, DNAJB14, ESS2, MEF2D, ARAF, MAD1L1, SLC12A4, LIMK2, ACBD5, NIPBL, ENAH, CIMAP1C, LRRC36, EFTUD2, INS, GK2, ATP13A2, DHRS13, GABRB1, PLEKHG7, SEC24C, AIPL1, FBXW5, KRT8, FZR1, WDR18, HAUS5, PSMD4, METTL21A, OSBPL7, WDR37, DDX59, SLC9A5, FUZ, NLRC5, NMNAT3, LAMP2, SRRT, GRB2, TUBGCP4, ATM, RASA1, PFKM, WDR76, FBXL15, PELO, YIF1B, BMX, CAMK2D, CALCOCO2, HSPH1, SF3A1, MTMR11, STAG1, NPAS1, TUBB3, NME1, CBL, RUVBL1, HLTF, AGO4, RPS12, CIMAP1A, PFKP, CYFIP2, PTMA, CCNI2, TANGO6, BSG, DYNC1H1, DOCK5, NACA, TSFM, NMI, GAPDH, PHLDA3, CDKN1A, RBM39, FOXC1, WAPL, FBXO25, TLN1, ZBTB1, ARHGAP18, PPT1, EPS8L2, CPLX4, OPA1, BRD4, SMC1A, POLR2M, SLC25A18, BTBD8, ESPL1, DERL1, TUBB6, PNPLA5, AHSA1, HDAC3, BAG4, H3C15, FKBP15, BORCS7, EIF4G3, RB1, HTR1E, MYOF, MYB, VHL, CTNNB1, XRRA1, SP1, TCAP, GMDS, SENP2, PHLDB2, RCCD1, CCIN, MTR, NUS1, AQP2, C1orf94, UPF1, FOXD4, F12, ARGLU1, KCNV2, PPP1CA, CFAP298, CAPZB, SKA2, H3-4, KCNH5, EMD, USP11, PPP2R2A, CPSF7, REST, WDR5, MTF1, TET2, SIRT6, PRKAG1, VCP, CKAP5, DPH2, DNAJB6, FLII, RPA1, IRS4, RPAP1, KRT78, KIF1C, CDK10, PCBP4, PRKCZ, ARHGEF2, STUB1, CDC42BPG, ATXN2, WDR90, RANBP9, GAK, SCRIB, TXNIP, CD207, GRPEL1, STAU1, PRDX1, BRCA1, CNOT3, NR2C2, AR, ALB, SON, HERC5, KIAA1191, IPO7, PACSIN2, PPID, TLR9, TSSK6, CNN2, SF3A3, CAVIN1, SNAI1, EEF2, DDX17, CHI3L1, DCAF4L2, EXOC3L2, TUBB4A, URGCP, KLHL34, HECTD2, PPP1R12A, SLC25A23, CSRP1, TBC1D23, GNB2, NR4A1, NFS1, ID2, IER2, RNF34, CRAT, RPA2, RBX1, IKBKE, AFG2B, FBXL16, BRD7, PLEKHA4, EEF1AKMT3, CUL3, PIK3R1, BAG1, FAF1, PPP5C, MEN1, CUL2, PIGQ, CCND1, HNRNPA3, MAPT, VRK1, TCP1, SNRPD2, DRG2, DENND1C, METTL14, U2AF2, CNOT2, OGT, RFPL2, ILRUN, PTEN, IFT54, RPL3, MCM7, RAN, PIK3R2, MCM2, TUBA4A, PLD2, RPS27, ABHD17A, ARHGEF10, LCK, DNAI1, ZEB1, DGCR8, COPA, LRRC56, JAK2, NECAP2, APP, ZNF488, VCAM1, PAGE4, ISG15, ELAC2, SMC4, SYNPO2, ENTR1, BBS1, HIF1A, TAF15, CCDC117, HEXIM1, PSIP1, AKAP5, HLA-DRA, C3orf38, DHX57, SF3B3, KRAS, EEF1A1, WDR27, DNAJB1, WWOX, KBTBD4, SNCA, PUM1, DNAJC9, RNF123, MCL1, ERLIN2, PTK6, ARNT, SNX21, VSIG8, WNK1, RC3H2, TRIM9, ASS1, DLAT, POLR2B, RANBP2, NRBP1, TUBB, ABL1, MCCC2, ERRFI1, SLC12A3, MAVS, EGLN3, GAN, C20orf96, SH2D3A, TBCE, HCFC1, LGALS3BP, HDAC1, ACAT1, DPYSL2, MME, GFPT1, MAPRE2, POLE, SHARPIN, RBM17, ELMO3, PHB1, MLF2, EIF2AK1, HLA-DRB4, QKI, PPP1R15A, DNAJA4, KCMF1, DPH1, GPR37, TM4SF1, PSMA1, POLD1, UBQLN2, HCK, ZBTB18, C1QBP, PRAMEF12, MAP1LC3B, HLA-DRB5, HYPK, HSP90AB1, PPP1R13L, ARRB1, MAP2K1, SNX20, PRKCE, PSMD6, KCNV1, INF2, EP300, BCL9, SCYL2, VARS1, POC1A, PIERCE1, MED9, SACK1F, GALNT9, HSPA1A, CUL5, DNAJC1, AP3D1, CDH1, PIK3R6, POU5F1, KLC2, MCM4, SUMO2, NFATC2, DNAJC2, IGF1R, CPLANE2, ESR1, CYP2W1, YAF2, MLST8, MAP2K2, DBNL, POLR2E, PSMC4, DPYSL5, PML, CDC34, CAND1, AKAP8L, RNF10, VPS13B, NEDD1, SEC31A, DNAJB12, ABI1, PRRC2A, DIAPH1, HNRNPD, ZNF215, HAUS2, NEDD8, CDK4, PTGIR, RFX1, ZUP1, KLHL10, TANC1, KIF1B, BAD, CFAP57, UBASH3B, AKT1, DMWD, DUT, LUZP1, SLC35B2, MED12, TFDP1, DCUN1D1, DYNLL1, VANGL2, DNAJC7, SMURF1, UBE2L6, RAB7A, SETMAR, AP5Z1, SHC1, CYLD, AIRE, RPS6KA1, NME1-NME2, PPP1R8, AGRN, RNF25, EDRF1, FAM3D, CHD4, SLC25A10, HBA2, MAP3K14, GET3, WTAP, MYLK2, LRRK2, NFX1, LARP7, SLC25A5, SLK, TSC22D3, IL17RC, ATF1, INTS15, HLA-DRB1, FNDC11, DTNA, CDCA5, CLTB, TUBA1B, USP14, FANCD2, NAA40, INPPL1, NPHP4, HSPA9, AGBL4, NLRX1, KCNH2, MLF1, PDHB, KIF5B, FHL3, CREBRF, PTPN12, SRRM2, ATAD3C, PRPF19, ANKRD55, MATR3, CDC37, RIPK4, NUP93, CAMKMT, KRT17, STIP1, NDRG2, ACSM2B, KCND2, SHOX2, CUL4B, RPL12, ZNF544, NDN, AGAP3, DNAJC13, KIF16B, ERH, PRKACG, AHR, KIF11, RPL7, DOK3, SRSF1, P3H3, TUBA1A, HTN3, AMZ1, PACSIN3, BAG2, ABCE1, AIMP2, PSMD11, IL16, HSPA5, DET1, OPALIN, MYH7B, THAP4, CATSPERZ, FARSB, LRPPRC, CEP170, MPZL1, TLR4, SLC25A6, CCDC142, HAUS3, ITGA4, H3-7, RETSAT, MIGA2, DNAJA3, TAF1C, HSPA4, SYVN1, GFAP, IL32, ABHD15, CCT4, DNAJC16, MAN2C1, BCAS2, TMPRSS5, KCNQ4, RIC3, ENTREP3, ACLY, HDAC10, YARS1, ATP5F1A, CLTA, ESRRB, ZFP36L2, GXYLT2, FKBP5, RAF1, HDAC2, ATP6V1G2, LIME1, MOCS3, COPS5, DDX3X, MKKS, FBXO43, DARS1, RPL13A, RPLP0, TRMU, PRMT5, HSPBP1, TBX3, CNN3, FN1, HAO2, H1-2, AAR2, FBXO6, THSD4, CDK2, TIGD7, GDI2, STAT1, MYO1C, ARMC5, AMBRA1, PRKAR1A, NOD2, PABPC1, TLE2, TTLL5, TYSND1, TMPO, RPS6KB2, PRKAG3, ALOXE3, TRIM26, ZNF217, BCR, EIF4G2, WDR36, ZNF608, BMPR1A, CERCAM, ADSL, INSIG1, USP10, UBL4A, PRKDC, AMT, ARIH2, SPRTN, METTL21C, NR1H3, TNNC1, H1-5, HAUS1, PRRC1, PABPC4, PIAS1, RPRD2, UCHL3, ARRB2, LMAN1, FASN, PTPRF, LPGAT1, DYRK2, RACK1, CTCF, APOE, PPIE, AGPS, INO80, MCM5, MYG1, RNF207, UBR4, EML4, TOLLIP, MAPK3, PSMC5, LARP1, MLLT11, KCND3, CUL1, HEY1, PTPN18, RAD52, QTRT1, VWA2, COLEC12, ENO1, SQSTM1, ESRP2, CYP3A4, SLC25A42, HLA-DRB3, DNAJC3, CD4, TUBB4B, RAPGEF6, PHGDH, CIT, EPB41L4B, UFL1, DHDH, ADAD2, CDKN2A, PRRC2C, GSK3B, STAM, CLTC, GDPD5, WWP2, CIC, EIF4G1, PSMB2, PPME1, YJEFN3, RGS2, HCFC2, FCSK, HMGB1, IFT56, HUWE1, MTA2, HMCES, NPEPPS, ELK1, MYO5C, ZNF804A, CTNND1, GMPPA, RELA, USP46, DVL2, MAPK15, PDLIM5, SNW1, LALBA, ZNF618, NOX5, TRIM5, INSIG2, CSNK1E, GNA13, NMRAL1, PELI3, CSK, SBNO1, VSX1, DNAJB2, SMC3, PSMD14, DCDC2B, ECD, CDK9, IFT38, ITPRID2, USP50, MYC, TFCP2, RPS4X, NAXE, TUBA4B, FANCA, HSF1, SUGT1, ETFA, FANCC, SNIP1, TSSK1B, HNRNPA1, GNAS, IVNS1ABP, DNAJC11, IQCB1, FBXW7, CCAR2, ERG, CWC15, WDR86, KCNC4, USP36, HSF2, BIRC3, WDR72, TRIM25, DDX39B, DDRGK1, TRABD, METTL22, G6PD, ZFYVE21, SAMM50, ARFIP1, DNAJA2, CSTF3, LRRC40, SSH3, SDHAF2, NEK2, POU2F1, CYB5R3, ATXN3, HNRNPM, TUFM, LCMT2, WDR6, HSPA1L, CUL4A, CCNF, PRKCG, CPZ, YTHDF3, LRRC28, RNF4, GRB10, SLC30A2, CHD3, ABCG2, AKAP1, EIF2D, DCTN3, WDR87, PSEN1, CAPZA1, GNB1, MAPK7, PPP2CA, VIRMA, ST13, MYO1D, LSM12, ELP3, CLPB, HSP90AA1, SLC25A20, DUSP6, ZNF703, FUS, D2HGDH, CYP8B1, LARS1, SERPINA1, PPP6R1, CDC73, MCF2, AGPAT3, DNM2, TTC7A, ALDH3B2, VPS4B, EIF4B, CENPA, TAF6L, AGR2, HTT, IRAK1, SIRPA, RIN3, ATP5F1B, STK35, GMNN, FAM194C, EIF3F, DHFR2, PRKN, RRP1B, CSNK2A1, TECR, TP53, ATAD3A, DHX15, NAPRT, ARMC1, SLFN11, BLTP2, SPDL1, SSMEM1, MLH1, RNPS1, TUBG1, BPNT1, TCERG1, SNRPA1, ARHGEF16, EIF4A1, DDX1, SLC27A3, AGBL5, AGPAT2, ETFBKMT, MAPK6, PIK3C2A, PDS5A, SLC25A1, WDR5B, BTF3, PCNA, CLEC14A, CREBBP, EPS15, TOPBP1, EDEM3, EPB42, SSBP1, RECQL4, SF3A2, RFC1, CDC20, LHPP, MTHFD1, PANK2, RARA, HSPB1, PAN2, RRM2, DHX9, SH3BGRL, RPS3, UBC, USP19, GRB7, SH3KBP1, TUSC2, HDAC4, UCHL1, SF1, H4C1, DNAJB4, AXL, CDK11B, TRIM37, COPZ1, ABL2, GANAB, GOT2, CRK, AP2M1, CDV3, DNAJB5, SIM2, KNSTRN, TEDC1, RPS15A, TRIM38, PSMA3, UBE2M, ASNS
Column: 41467_2023_38797_MOESM7_ESM.xlsx-4d_BioGRID_RBP-BIOGRID_HSPA8
Caption: proteins were identified, many of which were unknown to complex with LIS1 (Supplementary Data **4a**)  Supplementary Data 4

Genes (503): SIRT7, ADRB2, HSP90AA1, NDUFS1, NME4, FGF11, CEP76, AURKA, HSPA4L, GPRC5A, GAA, NANOG, STMN1, DNAJC4, AAR2, AIFM1, AURKB, H4C1, PFAS, G3BP1, WTAP, CTNNB1, PAN2, BLK, RIT1, YKT6, SKI, GRB10, DUT, PHB1, RHOB, SHC1, NDUFS6, ATG3, NR2C2, PRDM1, SHPRH, PDHA1, BICD1, TRIM6, HSD17B10, LSM8, ITPA, PTCD3, DNAJA2, CUL7, TP53, DLAT, FAM167A, DNAJB14, ETFA, FBXO43, CIC, DAP3, AFG3L2, RC3H2, RBM39, BRAF, TBPL1, MRPS9, CCND1, C1QBP, STAU1, OGDH, ERAL1, RC3H1, HADHA, SRC, SOHLH1, HYI, FGF1, GPN1, DDX3X, CS, DNAJC30, COX5A, PRKN, MAP2K2, DNAJB6, GTF2A1, AHNAK, TET2, FBXO7, PYCR2, RAB7A, MRPL44, ZNF598, CDKN2A, DCUN1D1, DNAJC17, ARGLU1, ERBB2, MATK, MTRF1L, CHMP4C, SH3KBP1, IFI16, MRPL58, BACC1, SIRPA, CRYL1, HDAC6, NAA40, EPS15, HYPK, FBXO6, TGFB1, PTPRF, YAP1, ZFP36L2, KIAA1191, MRPS35, CDK2, HSPA2, SLC30A9, LDHB, MAGOH, CSNK2A2, ICAM1, NFX1, YWHAG, KCNJ2, BZW2, ESRRB, CEP164, SDHA, TGM2, TEFM, PPARG, DDRGK1, UBE2M, DNAJA4, FOXD4, EEF1A1, DNAJC9, MCUR1, SHMT2, HNRNPU, STUB1, USP11, CSK, CCDC9, CUL1, TUBG1, GRSF1, PIP5KL1, HSPA9, HNRNPA1, SPART, FGD5, GAN, VIRMA, MTNAP1, PSMA3, EIF5, CDKN1A, LDHA, CPNE3, CHD4, LRRC36, MLLT6, UBXN2A, WDR76, VCAM1, SPINK7, MAP1LC3B, TKT, IARS2, TP73, RANBP9, BIRC3, RPUSD4, RAP1GDS1, HSPB1, CDK9, NXF1, DNAJC8, TMEM41B, INPPL1, CAND1, PARK7, PIH1D1, NEK2, SP6, BAG1, ATP5PO, AP2M1, BRD4, CCNL2, EGFR, ACAD9, LAMTOR5, CYB5R3, GREB1, SNCA, FZR1, SLFN11, ODAD4, HNRNPL, HSCB, SDHAF2, MCM5, NELFB, TUBGCP4, ERCC6, METTL21A, UNK, CDKN3, RARB, DNAJC19, HSPA5, NDUFV3, ATP5F1A, SIRT1, HAUS2, PXN, PRCC, C2orf68, ZSWIM7, ELAC2, RUNX1, CUL5, CUL4A, NR3C1, VARS2, LIME1, TSFM, INS, AIP, FBXO25, HDAC5, NGB, NDUFV1, CEP250, ALKBH3, MAP2K3, CCDC8, LRRK2, DVL2, TESMIN, PTPN11, DNAJA3, CPEB4, RD3L, ASS1, TRMT10C, NFATC1, ACOT1, HINT2, PRKD2, STOML2, RCHY1, APP, RXRA, KCTD15, RIOK1, NDUFV2, BRCA1, POU5F1, AR, GSK3B, TNK2, ESR1, DNAJB12, ZC3H18, NDUFS2, RPS6KA3, UQCRFS1, VCPKMT, MOV10, EP300, NDUFA9, HS3ST3B1, ANKRD55, HSPH1, NUDCD2, MTF1, SUPT6H, ABHD14A, DNAJB1, TRIM37, G6PD, SOD1, AKT1, PAXX, ITPR3, U2AF2, HDGF, CLUH, NEDD8, LARP7, SIX1, CHD3, LETM1, CUL3, MIX23, ATG7, PTMA, DNAJB2, CLPX, TRAP1, SOX2, RBX1, NME1, SLK, USP15, PPP3CB, SPOP, HSPBP1, UBL4A, PMPCB, SFXN1, AARS2, METTL14, CFTR, CDC20, MRPS7, NFATC2, IQCB1, PHB2, EED, ATRX, HADHB, RAD18, BCAP31, CLTA, CRK, DLST, LRPPRC, FUS, CDH1, MRRF, LYRM7, EIF6, CKAP5, EIF4A3, PDCD6, PRPF8, UBQLN2, EIF4E, SMURF1, ASTN1, PTBP1, PRKCZ, NDUFA12, PYCR1, MEPCE, EFTUD2, POLR2C, CDC73, EIF3H, DENND2D, USP1, MRM1, NEK4, FANCD2, NDUFS7, HEATR4, ALYREF, CUL4B, ENO1, ELK1, NHSL2, BRD7, USP10, MCM2, ARRB1, ADAT3, SPRTN, ARAF, GAPDH, KISS1, INSIG2, PRMT8, CAPZB, POFUT1, SUMO2, CUL2, FUNDC1, VCL, FN1, SP1, MTIF2, NEDD1, DNAJB4, CPS1, VRK1, METTL3, HSPE1, SIRT3, GPX7, CAPN1, H2AX, COPS5, NTRK1, MICOS10, PLEKHA4, DNAJC1, FBP1, RECQL4, CNBP, OSGEP, NDUFA5, RASA1, COPZ2, DUSP6, HEXIM1, AQP12B, ARHGAP18, ATP5F1B, ATXN3, ZC2HC1C, MINDY4, TNFAIP8, INSIG1, ARIH2, RNF31, ACO2, TFCP2, RIN3, OTUB1, CEP57, OGT, NDUFS3, BAP1, GPC1, GINS3, MTG2, XPO1, RNF146, AGO3, CFL1, DNLZ, OBSL1, SCCPDH, ECHS1, PAGE4, OTUB2, DNAJA1, FERMT2, HSPD1, GRB2, PINK1, HSPA8, NDUFS8, SNAI1, HSPA4, SLAIN1, PTK6, ID2, HAX1, UFL1, DNAJC13, COPS6, REST, TIMM44, HNRNPD, NR4A1, IFT54, MAVS, BTF3, COX8A, LCK, ZNF414, PRDX3, MRPS31, CYLD, KRAS, RNF4, IMMP2L, MED9, RHOG, RAB1A, NOS2, FOXRED1, RACK1, GRPEL1, TUBGCP2, RPS6KB2, MYC, FAF1, HCK, DTNA, PLK1, FASTKD4, MVD, ETFB, RARA, KLRG2, LGALS9, GLS, ACTB, AIMP2, PDPK1, CBL, NF2, WDR5, DNAJC3, ATG16L1, NDUFA2, MTSS2, ZEB1, DNAJB8
Column: 41467_2023_38797_MOESM7_ESM.xlsx-4d_BioGRID_RBP-BIOGRID_HSPA9
Caption: proteins were identified, many of which were unknown to complex with LIS1 (Supplementary Data **4a**)  Supplementary Data 4

Genes (614): IGSF21, ZNRF3, MAP2K3, CRNKL1, CDC5L, GLOD4, MLF2, WWP1, E2F6, GLUD1, H4C1, AGAP5, CALR, PML, RPS6KA3, YME1L1, PRKCA, CIT, SH3KBP1, TRIM63, BUB1B, TFRC, AGAP3, MAGED1, BIRC3, EIF2S1, ATXN3, UBE2I, PRPF8, AMBRA1, RC3H2, PSMD1, TPT1, UQCC2, CEP57, PRKCG, KIF14, ALG9, CS, ZBTB1, MYLK2, ZNF197, RNF4, PSEN1, GATA1, VIM, SUCLG2, VCP, KNSTRN, RPAP3, TSNAXIP1, HAX1, MAPKAPK2, UBL4A, HSPA9, DUT, LSM3, PNPT1, ARRDC5, ADD3, AR, TRIM37, ALB, PHYHIPL, CYCS, CSNK2A1, ANLN, CRYBB2, MFAP1, CCNF, PRKD1, GARIN2, HSPB1, IQCB1, AURKB, PCSK9, CHMP4B, HDAC6, ZYX, DYNC1H1, USP14, PALLD, ARMC6, ANKRD7, IPO7, ACTN1, LBR, PUM1, TBC1D3B, ZFAT, PANK4, ATP2A2, ELK4, SLC25A5, ESR1, SCARB2, PTK6, PTPRA, SMURF2, SPRTN, LRRK2, TOMM40, NPM1, TKT, ANAPC7, GEMIN4, SEC16A, BAG2, JUP, MAPK14, HTT, EEF1AKMT3, PHB2, DES, STT3A, MCM6, CAMK2A, XRCC5, HNRNPD, KCTD3, HMGN5, PPT1, GRK3, ELK1, SFXN3, SOX2, MYL12B, RYBP, CFAP251, SNRNP200, SIK2, MAP2K5, HYPK, PCGF5, SF3A3, CENPK, SHC1, MECOM, RASSF9, BAG3, SLC25A6, ACAP2, RSPH3, STAT3, HAUS1, CCHCR1, TTC3, NCKIPSD, HDLBP, EIF3M, GAPVD1, FANCD2, CYC1, AHNAK, ABCG2, HAUS8, MRPL40, UNG, MPHOSPH6, RHOA, DNAJC11, STAT2, LETM1, RIPK4, LIMK2, YWHAQ, DFFA, LBP, CREBBP, ADSS2, CCNT1, AGAP4, DAXX, KRAS, XPOT, RAB41, MAP1B, PSMC1, BRD4, ABCD3, HCK, PITPNA, NUP93, ZBTB17, CASP9, TYK2, HECTD1, SPIN1, CAV1, EEF1A1, MRPL28, RAC1, HSPB2, EIF4A2, WWP2, POLD1, G3BP1, PRKCD, TRIM25, PGM2, ACTN2, ERP29, SNRPF, LIG1, ARIH1, RAF1, TES, CCNO, GLO1, TBC1D1, RPA3, PEX19, RBX1, NPAS1, GMPS, NFU1, STUB1, SUPT5H, MCCC2, GSTO1, IARS2, SQSTM1, DDX39B, MYG1, ASB6, CHCHD3, CLU, KCMF1, SLC7A9, ATF2, MAP1LC3B, F13A1, EHD1, MYC, PRKDC, ARHGEF7, XPO1, NME1, SLC25A3, DNAJC21, STMN1, KRT72, KLC1, APPL1, CIMIP6, HNRNPH1, MAPKAPK5, BTF3, DUSP4, MED31, MTCH2, IRAK1, UCHL5, SH3GL3, MATR3, FGR, HSF1, PTPN1, PLG, CAMK1, ZBTB35, MAP3K7, EPB41L1, SH2D3C, SMARCD1, HSP90AB1, ARHGDIA, MTIF2, RNF114, UQCRC2, CYLD, YAP1, STIP1, CUL3, MAPKAPK3, EPB41L2, AKAP8L, CDK1, PHF12, CCND2, CEP78, CDC42, HSPA4, OXCT1, ANXA1, CGAS, STRN, PPA1, FXR1, MSN, SLC9D1, UFD1, NRDC, HSPB6, ECT2, RPA1, VCAM1, TPM3, ECPAS, CARHSP1, CCNC, LONRF1, PRC1, EEF1D, CDK9, BRAF, GNPAT, CDC123, GRIPAP1, FN1, ALPI, ACBD6, AIFM1, YWHAE, ISG15, ZC3H18, PTPN3, CCDC70, GRB2, HNRNPU, ASB10, MRGBP, PSMA6, JADE1, BLK, PRKCB, ATXN1, CCDC32, NNT, RPA2, BRCA1, RAD23A, RUVBL2, EEF1B2, PDLIM1, DMWD, TNF, CPSF3, PRKCZ, JPT1, USP1, UAP1, GCN1, TIMM21, AHCY, SRMS, IMMT, MCM7, CCNDBP1, SNW1, ASB4, TTC39C, EIF4G2, ERICH6, GLMN, KRT17, EZH2, DOK2, INPP5K, DCPH1, RPSA, ITPA, BICDL1, KANSL1, MAP2K1, PSAT1, S100A4, LRIF1, NOS2, HUWE1, HSPA8, HNRNPA2B1, SPACA7, CRYGC, C11orf98, MAPT, TGFB1I1, NAP1L1, ADPRS, PPM1A, VAV1, PDHA1, BCL2L1, LCK, RARA, RASA1, EFTUD2, PTPN22, KIF23, CBX1, CETN3, CSNK2A2, RCN2, PDE3A, UBA2, LGALS7, TOX4, MYLK, HSPB8, PNISR, ERLIN1, RALA, IGBP1, UBC, FUS, FXR2, SMN1, MCCC1, RBM25, PRPF19, CTNNB1, UGDH, PEBP1, ZBTB37, FZR1, SYCE1, SBF1, PTPN12, PALM3, TGFB1, ASXL1, HNRNPF, TRIM14, COPS5, EIF4B, SLC25A13, GFPT1, ANK1, CRYAB, SMARCA4, YWHAH, PPP2R3C, EIF5, ADCY9, HSPA5, SRP72, YWHAB, PLEKHA4, TRIM55, MYL12A, ACADM, ILK, PTGES3, PRDX6, PAF1, GRPEL1, NAPA, UQCRB, GUCA1A, GTSF1, AARSD1, NR2C2, CDK5RAP3, PELO, LUZP1, SF3B3, TUBA1B, OBSL1, TOMM70, WASHC3, PAICS, SPTBN1, MSL1, UBE2N, TP53, LASP1, MAPK6, OLA1, MRPS23, SLC25A12, ITGA4, IFT38, NVL, LCE3A, TRIM54, ERCC5, RIPK1, EDEM3, BTRC, MPO, GDI2, ELANE, LMBR1L, MCM2, WDR83, SNCA, ATIC, RUVBL1, MME, NFKBIA, CSRP1, TJP2, SEC13, PTBP1, PHLDA1, CFTR, TARBP2, DLST, RBM48, IRS4, SH3BGRL, AP2B1, USP38, GAB2, NGB, AMD1, IKBKB, SOCS1, NSMCE4A, HNRNPH2, PRKCI, PRKCE, PRPF40A, KRT18, EGFR, SHOC2, SUMO2, MDH2, ETS1, G6PD, PITPNB, AAR2, ARAF, SEPHS1, PAK1, PKM, INS, SMARCA2, SAT1, AKAP8, ABI1, VIRMA, CRYAA, HDAC1, YWHAZ, ARNT, LMTK1, ISG20L2, PIH1D1, ARHGAP28, RBPJ, RC3H1, WWOX, FKBP4, NEK10, THOC5, NBAS, TUBA1C, SPATA7, FLNB, MYL9, HNRNPA1, ENPP2, PRKAR1A, KIAA1217, ATP5F1A, PFDN2, PSMA3, RAB5A, NEXN, SRRM2, OSBPL9, TAF15, CASP3, PC, ASB17, POPDC1, HSP90AA1, ERLIN2, PSMB2, BAD, TARS1, OPTN, EIF1AX, DMAP1, DUSP1, CAV2, TRIM24, TARDBP, CHUK, EIF4G3, SP1, DUSP6, AGRN, CDC73, DUSP16, TUBA4A, MSH6, FTH1, NAMPT, ATXN10, ACTN4, GRB10, GOLGA8A, SERTAD1, NTRK1, SDHA, EMD, MAPK7, KIF20A, SLC25A1, CSK, EPB41L3, RBM39, TXNL1, KPNA3, HNRNPH3, CLCN3, CRK, PHB1, HADHA, HDAC4, PXN, AKT1
Column: 41467_2023_38797_MOESM7_ESM.xlsx-4d_BioGRID_RBP-BIOGRID_HSPB1
Caption: proteins were identified, many of which were unknown to complex with LIS1 (Supplementary Data **4a**)  Supplementary Data 4

Paper: PMC10244377 (part 4 of 7)
